Paper: PMC12430004
Source: Rummagene, which extracts columns of genes from supplementary tables. Genes are given as human symbols even where the study used another organism, and not in the table's order.

Column: ugae028_Supplemental_File.pdf-1-Unnamed_1
Genes (41): ACHE ACSM3 ADAMTS12 ANXA1 APOBEC3B ARC ARL4C BCHE BMP2 BMP3 C11orf96 C6orf132 C8orf44-SGK3 CASP10 CCDC149 CD68 CDH12 CDHR1 CGA CHRDL1 COL12A1 COL5A1 CPNE7 CPS1 CPT1C CPXM1 CRTAC1 CYB561 CYBB CYRIA DCHS2 DECR1 DHRS2 DMRT2 DMRT3 DNAH17 EEF1A2 EFEMP1 EGR3 EMP3 EPHA4

Column: ugae028_Supplemental_File.pdf-2-EPHB1
Genes (39): EPPK1 ERVMER34-1 ETV1 FBXL7 FGF13 FOXN4 GABRQ GADD45B GALNT14 GPR50 GRIA4 H1-1 H2BC10 H3C11 HLA-DMB HLA-DOA HMOX1 HOXA9 IFI44L IGF2 IGFBP3 IGFBP5 IL11 IL12RB2 IL15RA IL6R KCNS3 KLHL41 KRT17 LAMB3 LAPTM5 LGR5 LINGO2 LRRC24 LRRTM4 LSMEM1 MAGEB2 MAL2 MAP2

Column: ugae028_Supplemental_File.pdf-3-MAP2K6
Genes (42): MFAP2 MGAM MME NEFM NMNAT2 NPR1 NR0B1 NRXN3 OAS3 OSTN OXCT1 P2RX5 P4HTM PAK3 PAPPA PAX1 PCYT1B PDE3A PDLIM4 PER2 PLAGL1 PLCL1 PLPPR4 PLXDC2 PPP1R15A PRAME RELN RGS7BP ROR2 RPRM RYR1 SAT1 SELENOP SEMA6A SERPINB8 SERPINF1 SFRP1 SFRP2 SH2D3C SLC13A3 SLC19A3 SLFN12

Column: ugae028_Supplemental_File.pdf-4-SLIT1
Genes (36): SMARCA1 SNAI2 SORBS2 SOX11 SP8 SPARC SPOCK1 SPRY4 SRGAP3 STING1 SULT1C4 SYN3 SYNDIG1 SYT14 SYTL5 TAC1 TFPI2 THNSL2 THSD7A TMEM145 TMT1A TNFRSF12A TNXB TOR4A TRPA1 TRPC4 TUBA4A UBE2QL1 UGT3A2 VGF VGLL2 WSCD1 XK ZDHHC11 ZNF22 ZNF365

Column: ugae028_Supplemental_File.pdf-5-Gene
Genes (5): ABCA3 ACHE ACTA2 ADAM12 ADAMTS12

Column: ugae028_Supplemental_File.pdf-6-ADAMTS16
Genes (45): ADCYAP1R1 AFF2 ALPK3 AMBN AMH ANXA1 APCDD1 APOBEC3B ARC ARL4C ASIC3 ASPHD1 ATP2B3 ATP8A2 B3GALT5 B4GALNT1 BCHE BCL6B BHLHA15 BMP2 BRSK2 C11orf96 C2CD4A C6orf132 CA2 CALCB CALHM2 CARF CASKIN1 CBARP CCDC149 CCN2 CCN3 CD40 CDH12 CDHR1 CDX2 CEACAM19 CES3 CFD CHAC1 CHRD CHRDL1 CLSTN2 MEF2B

Column: ugae028_Supplemental_File.pdf-7-CNTN4
Genes (44): COL12A1 COL26A1 COL4A4 COL5A1 CORO6 CPNE7 CPT1B CPT1C CRIP2 CRIP3 CRYGD CTSO CUX2 CYB561 CYBB CYRIA DDIT4 DECR1 DLL1 DMRT2 DMRT3 DNAH17 DTX3 DUSP8 DYSF EBF1 EBF4 EDIL3 EEF1A2 EFEMP1 EGR1 EGR3 EMILIN2 EMP3 ENO2 EPHB1 ERAP2 ERVMER34-1 ETS1 ETV4 FA2H FAAH2 FAM131C FBXL7

Column: ugae028_Supplemental_File.pdf-8-FCHO1
Genes (44): FGF13 FGFBP3 FLI1 FN1 FNDC1 FOS FOSB FOXC2 FOXN4 FRMPD3 FUOM FXYD6 GABRE GABRQ GALNT14 GDPD3 GFI1 GFRA1 GHR GPR3 GPR37 GRIA4 GRIN2D GRM8 GSTO2 H2BC10 H3C11 HAGHL HBQ1 HES7 HIC1 HLA-DOA HOOK1 HS3ST5 HTR1D ICAM5 ID2 IFI30 IFI35 IGF2 IGFBP3 IGFBP5 IGSF11 IKZF1

Column: ugae028_Supplemental_File.pdf-9-IKZF3
Genes (36): IL12RB2 IL15RA IL6R IRF5 ITGB8 ITPR3 JADE2 JAG2 JAKMIP2 JDP2 KCNA3 KCNQ4 KCNS3 KIFC2 KLF7 KRT222 L3MBTL4 LANCL3 LAPTM5 LINGO1 LINGO2 LPAR2 LRP2 LRRC24 LRRTM4 LSAMP LTBP4 MAGEB2 MAL2 MAMLD1 MAP2 MAP3K15 MAP6 MATK MFAP2 MKX

Column: ugae028_Supplemental_File.pdf-10-MLXIPL
Genes (42): MME MYB NEFM NFATC4 NGEF NHS NIBAN1 NIPAL2 NKX3-1 NLRC5 NMNAT2 NOS2 NOXA1 NPR1 NPTXR NRBP2 OPRD1 OPTN OSTN OXCT1 P2RX5 P4HTM PAK3 PANX2 PAPPA PARP12 PAX1 PCDH19 PCDHB2 PCK2 PCYT1B PDE3A PDK4 PGGHG PHF21B PIK3AP1 PILRB PIR PLAGL1 PLCL1 PLIN2 PLPP4

Column: ugae028_Supplemental_File.pdf-11-PLXDC2
Genes (43): PNMA2 PODXL PPP1R1A PRAME PRKCB PRRT4 PTN PUDP PWWP2B RAB26 RASSF2 RASSF4 RBP7 RELN RGS7BP RHOF RHPN1 RIMS3 RNF180 ROR2 RPS6KL1 RTN1 RYR2 SBK1 SCARA5 SCIN SCN4B SELENOP SEMA6A SERPINF1 SFRP1 SFRP2 SFXN3 SH2B2 SH2D3C SHANK1 SLC13A3 SLC19A3 SLC30A3 SLC38A4 SLC6A11 SLC6A9 SLCO3A1

Column: ugae028_Supplemental_File.pdf-12-SLFN12
Genes (42): SLIT1 SMAD6 SMARCA1 SMARCD3 SNAI2 SNED1 SORBS2 SOX11 SOX8 SPARC SPOCK1 SQOR SRRM3 STING1 STS STXBP2 SULT1A1 SULT1C4 SULT4A1 SYN3 SYNDIG1 SYNGAP1 TENT5A TERT TGFBR3L THSD7A TIGD1 TLR3 TMC5 TMEM132E TMEM145 TMEM38A TNC TNXB TRIP6 TSPAN7 TUBA4A UBE2QL1 UCP2 UGT3A2 ULBP1 UNCX

Column: ugae028_Supplemental_File.pdf-13-USP32P2
Genes (17): USP40 VAX2 VGF VGLL2 WNT8B WSCD1 WWC3 XK ZCCHC12 ZNF22 ZNF365 ZNF43 ZNF469 ZNF595 ZNF649 ZNF883 ZSWIM8

Column: ugae028_Supplemental_File.pdf-14-DTX3
Genes (44): DYNC1I1 EDIL3 EGFR EGR1 ERAP2 ERBB3 ETS1 ETV1 ETV4 ETV5 FAAH2 FBXL7 FGF13 FLI1 FOS FOSB FRMPD3 FXYD6 GABRE GABRQ GALNT14 GAP43 GJB2 GPR37 GPR50 GRID2IP HAGHL HELZ2 HES7 HMOX1 HOXA9 HS3ST5 HSPA6 ICAM5 IFI35 IFI44L IFIH1 IGF2 ITPR3 JDP2 KCNA3 KCND3 KIT KLHL41

Column: ugae028_Supplemental_File.pdf-15-KRT17
Genes (40): KRT222 LAMA4 LAPTM5 LOC128071547 LRP2 MAL2 MAP2 MAP6 MATK MFAP2 MKX MMP24 MYOM2 NOTCH3 NR0B1 OAS3 OSTN PAK3 PANX2 PCK2 PDE1B PIK3R5 PLEKHA2 PLXDC2 PRKCB PTPRZ1 PUDP RBP7 RELN RIMS3 RNF180 SAT1 SCN3B SERPINB8 SFRP1 SFRP2 SLC19A3 SLC35D3 SLC6A9 SLCO3A1

Column: ugae028_Supplemental_File.pdf-16-SLFN12
Genes (22): SMPDL3B SOX11 SPARC SPOCK1 SPRY4 STAT6 STS SULT1C4 TERT TFPI2 TMEFF2 TMEM171 UBE2QL1 VCAN VGF WDR31 WWC3 ZCCHC12 ZNF22 ZNF43 ZNF469 ZNF66

Column: ugae028_Supplemental_File.pdf-17-Unnamed_1
Genes (39): ABCA3 ACHE ACSM3 ADAMTS12 AMBN ANKRD34B ANXA1 APOBEC3B ARC ARL4C ASPHD1 ATP5IF1 BCL6B BEGAIN BIN1 BTBD19 C11orf96 CASP10 CCDC80 CCN2 CD40 CDH12 CDHR1 CDKN1A CFAP298 CHRDL1 CHST8 COL27A1 COL5A1 COLEC12 CORIN CPNE7 CPS1 CRTAC1 CSRNP1 CYB561 CYBB CYRIA DECR1

Column: ugae028_Supplemental_File.pdf-18-DHX32
Genes (40): DLX5 DNAH17 DTX3 EEF1A2 EFEMP1 EGR1 EGR3 EMP3 EMX2 EPHB1 FBXL7 FCGBP FGF13 FHDC1 FLG FLRT3 FN3K FOSL1 FXYD6 FZD9 GALNT14 GHR GRM8 GSTO2 H2BC10 H3C11 HAND1 HARBI1 HLA-DOA HMOX1 HNRNPH1 HOXA1 HOXA4 HOXA9 HOXB3 HOXB6 HOXB8 HSBP1L1 HSPA6 SACK1G

Column: ugae028_Supplemental_File.pdf-19-IFI44L
Genes (35): IFITM2 IFITM3 IGF2 IGFBP5 IL11 IL12RB2 IL15RA IL6R IRF5 ITGA7 JAKMIP2 KCNS3 KIFC2 KIT KLHL41 KRT17 KRT222 L3MBTL4 LAMB3 LAPTM5 LGALS3 LINGO2 LRRCC1 LRRTM4 LTBP4 MACROD2 MAFA MAGEB2 MAL2 MAMSTR MAOB MAP2 MFAP2 MSL3B MSS51

Column: ugae028_Supplemental_File.pdf-20-MT2A
Genes (38): MXRA8 MYO1G NEFM NMNAT2 NOS2 NPR1 NR2F1 NUCLEOLIN NUTM2A OAS3 OSTN OXCT1 P2RX5 P4HTM PAK3 PAPPA PAX1 PCDH18 PCYT1B PDE3A PDE4B PGAM4 PGR PHEX PITPNM3 PLCL1 PLPP4 PLXDC2 PPP2R2C PTN RASA4B RASD2 RASL11A RELN RELT RGS2 ROR2 RPL22L1

Column: ugae028_Supplemental_File.pdf-21-RPRM
Genes (42): SCARA5 SCIN SERPINB8 SERPINF1 SERTAD1 SFRP1 SFRP2 SH2B2 SLC10A3 SLC13A3 SLFN12 SMAD6 SMARCA1 SMIM10 SNAI2 SNCB SOX11 SP6 SPARC SPOCK1 STING1 SULT1C4 SYN3 SYT14 SYTL5 TAC1 TAGLN TEPSIN THNSL2 TIGD1 TLCD3B TMEM132E TMEM200B TMT1A TNFRSF12A TNFSF9 TUBA4A UBE2QL1 UGT3A2 VGF WSCD1 XK

Column: ugae028_Supplemental_File.pdf-22-ZDHHC11
Genes (5): ZNF22 ZNF365 ZNF43 ZNF830 ZNF883

Column: ugae028_Supplemental_File.pdf-23-Gene
Genes (31): AARSD1 ABCA3 ABCC2 ABLIM3 ACHE ADAM12 ADAM8 ADAMTS12 ADAMTS16 ADCYAP1R1 ADSS1 AFF2 AGAP2 ALDH3B1 AMBN ANKRD1 ANO7 ANXA1 APCDD1L APOBEC3B ARC ARHGAP22 ARL4C ARRDC2 ARX ASPHD1 ATP2B3 ATP5IF1 ATP5PF ATP8A2 B3GALT5

Column: ugae028_Supplemental_File.pdf-24-B4GALNT1
Genes (38): BCHE BCL6B BHLHA15 BIN1 BMP2 BRSK1 BRSK2 C1QL1 CA2 CAMK1D CASKIN1 CBFA2T3 CCN1 CCN2 CCN3 CCR6 CD40 CDC26 CDH12 CDHR1 CEP63 CFAP298 CFDP1 CHMP4A CHRDL1 CHST8 CIITA CLCN4 CLSTN2 COL12A1 COL26A1 COL5A1 COL7A1 COL9A3 CORIN CPNE7 PGCKA1 TXNDC5

Column: ugae028_Supplemental_File.pdf-25-CRIP2
Genes (37): CRLF1 CRYGD CTH CYB561 CYBB CYRIA DECR1 DGAT2 DHX32 DKK1 DMRT2 DMRT3 DNAH17 DNAJC30 DPP7 DTX3 DUSP6 ECEL1 EDIL3 EEF1A2 EFEMP1 EHD2 ELL3 EMILIN2 EML3 EMP3 EMX1 ENO2 ENTREP2 EPHB1 ERBB3 ETS1 ETV4 FAAH2 FAM131C FAM13C FAM167A

Column: ugae028_Supplemental_File.pdf-26-FAM83G
Genes (40): FBXL7 FCGBP FCHO1 FGF12 FGF13 FGFBP3 FHIP2A FKBP2 FLI1 FN1 FNDC1 FOSB FOSL2 FOXF1 FOXN4 FOXO6 FOXP2 FRAT1 FRMPD3 FXYD6 FZD9 GABRE GABRQ GALNT14 GALNT3 GAS2L1 GCM1 GDPD3 GFI1 GFRA1 GHR GJB2 GPER1 GPR37 GPR50 GRIN2D GRIP2 GRM8 GSPT2 H1-1

Column: ugae028_Supplemental_File.pdf-27-H2AC8
Genes (42): H2BC10 H3C11 HAGHL HAND1 HBQ1 HES7 HLA-DOA HMGA2 HNF4G HNRNPH1 HNRNPH2 HOOK1 HOXB8 HSBP1L1 HSF2BP HTRA1 ICAM5 IER3 IFI30 IFIT3 IFITM2 IFITM3 IGF2 IGFBP3 IGFBP5 IGFBP7 IKZF3 IL12RB2 IL15RA INSM1 IRF5 ITGA7 ITM2C ITPR3 JAKMIP2 KCNK5 KCNQ4 KCNS3 KIAA0513 KRT222 L3MBTL4 LENG9

Column: ugae028_Supplemental_File.pdf-28-LGALS3
Genes (24): LIAT1 LIME1 LINGO2 LMOD1 LONRF3 LRP2 LRRC8E LRRK2 LRRTM4 LRSAM1 LSAMP LTBP4 MAGEB2 MAL2 MAMLD1 MAP2 MAP3K15 MAP6 MATK MBP MEA1 MET MFAP2 SLC68A1

Column: ugae028_Supplemental_File.pdf-29-MKX
Genes (44): MLXIPL MME MRFAP1L1 MRPL51 MSL3B MSS51 MSX2 MT1F MT1X MT2A MYT1 NEBL NEFM NFKBID NGEF NHS NIBAN1 NKX3-1 NLRC5 NMNAT2 NOS2 NOXA1 NPR1 NPR2 NPTXR NSA2 NUCLEOLIN NUTM2A OPTN OSMR OSTN OXCT1 P2RX5 P4HTM PAK3 PANX2 PAOX PAPPA PARP12 PAX1 PAX7 PCDHB2 PCK2 PCYT1B

Column: ugae028_Supplemental_File.pdf-30-PDE3A
Genes (36): PDE4B PGR PHEX PIK3AP1 PILRB PKD1 PLCL1 PLEKHA2 PLIN2 PLPP4 PLXDC2 PNMA2 POU3F2 PPP1R1A PRAME PRKCB PRKCQ PRKG1 PROSER2 PRR18 PSG4 PTER PTH1R PTMA PTN PUDP PWWP2B RAB26 RAB39A RAMP1 RASA4 RASA4B RASSF2 RASSF4 RELN RELT

Column: ugae028_Supplemental_File.pdf-31-REPIN1-AS1
Genes (34): RERG RGL1 RGS16 RGS7BP RHOF RIMS3 RIN2 RND3 RNF122 RNF180 ROR2 RPL11 RPL26 RPL27A RPL37 RPL37A RPL38 RPRM RPS26 RPS6KL1 RTN1 RYR2 SBK1 SCARA5 SCIN SCLY SEC11C SELENOP SEMA3A SEMA6D SERHL2 SERPINF1 SFRP1 SFRP2

Column: ugae028_Supplemental_File.pdf-32-SFXN3
Genes (42): SGK2 SH2B2 SH2D3C SHC3 SHLD2 SLC10A3 SLC10A4 SLC10A5 SLC13A3 SLC19A3 SLC22A17 SLC30A3 SLC45A3 SLC6A11 SLC6A9 SLC9A5 SLCO3A1 SLCO5A1 SLFN12 SLIRP SLIT1 SLTM SLX9 SMAD6 SMARCA1 SNAI2 SNRPF SOX11 SOX21 SP6 SPAG7 SPARC SPHK1 SPIRE2 SPNS2 SPOCD1 SPOCK1 SPRN SPTBN4 SRRM3 SSUH2 STARD13

Column: ugae028_Supplemental_File.pdf-33-STING1
Genes (40): IFT54 STS SULT1A1 SULT1C4 SYBU SYN3 SYNDIG1 TAC1 TAL1 TEPSIN TFEB TFPI2 TIGD1 TINCR TLCD3B TMC5 TMCC3 TMEM102 TMEM132E TMEM200B TMEM266 TNC TNFSF9 TNXB TRAPPC14 TRIM6 TRIP6 TRPC6 TYW1B U2AF1 UBE2L6 UBE2QL1 UGT3A2 UNCX USP40 VAX2 WDFY1 WNT8B WSCD1 WWC3

Column: ugae028_Supplemental_File.pdf-34-XK
Genes (18): YBX1 ZC3H12A ZC3H12D ZCCHC12 ZNF155 ZNF22 ZNF222 ZNF223 ZNF229 ZNF365 ZNF417 ZNF43 ZNF438 ZNF525 ZNF595 ZNF785 ZNF883 ZSWIM8

Column: ugae028_Supplemental_File.pdf-35-ETS1
Genes (41): ETV1 ETV4 ETV5 FAAH2 FBXL7 FGF13 FLI1 FOSL2 FOXF1 FOXN4 GABRE GALNT14 GALNT3 GPR37 GPR50 GRIK5 HMOX1 HNF4G HOXC4 HSPA6 IFI44L IGF2 IGFBP7 IKZF3 IL10RB INSM1 ITPR3 KIT LAPTM5 MAL2 MAP6 MDGA2 MFAP2 MOCOS MYLIP MYOM2 NIBAN1 PAX7 PLEKHA2 PLPP4 SACK1B

Column: ugae028_Supplemental_File.pdf-36-PLXDC2
Genes (32): PPP1R1A PRKCB PSG4 PUDP RELN RGS2 RGS7BP RIMS3 RNF122 SCN3B SEMA3A SEMA6D SFRP1 SFRP2 SLC37A1 SLFN12 SP8 SPARC SPOCK1 SPRY1 SPRY4 STAT6 STS SYBU SYNDIG1 TFPI2 VGF WWC3 ZCCHC12 ZNF22 ZNF43 ZNF785
